Paper: PMC12578380
Gene lists read by software from the paper's tables and supplementary files (Rummagene). Names were converted to human gene symbols, whatever the organism studied; row order is not kept.

Column: jci-135-190853-s268.pdf-2-surface
Genes (8): CCR4 CCR8 CD5 CD52 IL5 IL7 OSM PTGDR2

Column: jci-135-190853-s269.xlsx-Fig_1E-Figure_1E_SCENIC_Analysis_of_CD3-CD4_and_Th2_Atlas_Memory_like_Cells
Genes (536): AHR ALX4 ARID3A ASCL1 ATF1 ATF2 ATF3 ATF4 ATF5 ATF6 ATF6B ATF7 BACH1 BACH2 BARX2 BATF3 BCL11A BCL3 BCL6 BCLAF1 BHLHE22 BHLHE40 BHLHE41 BNC2 BPTF CCNT2 CDX2 CEBPA CEBPB CEBPD CEBPE CEBPG CHD1 CHD2 CHURC1 CLOCK CREB1 CREB5 CREM CRX CTCF CTNNB1 DBP DBX2 DDIT3 DLX1 DLX2 DLX3 DLX4 DLX5 DRAP1 E2F1 E2F2 E2F3 E2F6 E2F7 E2F8 EBF1 EBF4 EGR1 EGR3 ELF1 ELF2 ELF3 ELF4 ELF5 ELK1 ELK3 ELK4 EMX2 EN1 EN2 EOMES EP300 ERF ERG ESR2 ESRRA ESX1 ETS1 ETS2 ETV1 ETV2 ETV5 ETV6 ETV7 FLI1 FOS FOSB FOSL1 FOSL2 FOXA1 FOXA2 FOXA3 FOXD4 FOXE1 FOXH1 FOXI1 FOXJ1 FOXJ2 FOXJ3 FOXK2 FOXM1 FOXN2 FOXO1 FOXP1 FOXP3 FREM1 GABPA GABPB1 GATA1 GATA2 GATA3 GATA4 GATA5 GATA6 GATAD1 GBX2 GCM1 GFI1 GFI1B GLIS2 GTF2IRD1 GTF3A GTF3C2 HAND2 HDAC2 HES1 HES2 HES5 HES7 HEY1 HIC1 HIVEP1 HMG20A HMGA1 HMGA2 HMX3 HNF1A HNF1B HNF4A HNF4G HOXA10 HOXA13 HOXA2 HOXA3 HOXA4 HOXA5 HOXA7 HOXA9 HOXB13 HOXB2 HOXB4 HOXB5 HOXB6 HOXB7 HOXB8 HOXC10 HOXC13 HOXC4 HOXC5 HOXC6 HSF1 HSF2 HSF4 HTATIP2 IKZF1 IKZF2 IKZF3 ILF2 ILF3 ING4 INSM1 IRF1 IRF2 IRF3 IRF4 IRF5 IRF6 IRF7 IRF8 IRF9 IRX4 IRX5 IRX6 ISL1 ISL2 JUN JUNB JUND KAT7 KLF11 KLF12 KLF13 KLF2 KLF4 KLF6 KLF9 KMT2B LBX2 LEF1 LHX1 LHX3 LHX4 LHX5 LTF MAF MAFA MAFB MAFF MAFG MAFK MAX MAZ MBD1 MBD2 MBNL2 MECP2 MEF2C MEIS1 MEIS2 MEOX2 MITF MIXL1 MNX1 MSX2 MTF2 MXD3 MXI1 MYB MYBL1 MYBL2 MYC MYCN MYRF MZF1 NANOG NEUROD2 NFATC1 NFATC2 NFATC3 NFATC4 NFE2 NFE2L1 NFE2L2 NFE2L3 NFIA NFIC NFIL3 NFKB1 NFKB2 NFXL1 NFYA NFYB NFYC NHLH1 NKX2-1 NKX2-3 NKX2-8 NKX6-3 NR1H3 NR1H4 NR1I2 NR1I3 NR2C1 NR2C2 NR2F1 NR2F2 NR2F6 NR3C1 NR3C2 NR5A2 NR6A1 NRL ONECUT1 ONECUT3 OTUD4 OTX1 OTX2 OVOL2 PATZ1 PAX1 PAX5 PAX6 PBX1 PBX3 PDX1 PGR PHF20 PITX1 PKNOX1 PLAG1 PLAGL1 PLAGL2 POU1F1 POU2F1 POU2F2 POU2F3 POU3F1 POU3F2 POU3F3 POU4F1 POU5F1 POU6F1 PPARG PRDM1 PRDM5 PRDM6 PRRX1 PRRX2 PURA RAD21 RARA RARB RARG RAX REL RELA RELB REST RFX1 RFX2 RFX4 RFX5 RFXAP RORC RUNX1 RUNX2 RUNX3 RXRA RXRB RXRG SATB1 SIN3A SIX1 SIX2 SIX4 SKI SMAD1 SMAD3 SMAD4 SNAI1 SOHLH2 SOX1 SOX10 SOX11 SOX13 SOX15 SOX17 SOX18 SOX2 SOX30 SOX4 SOX6 SOX9 SP1 SP2 SP3 SP4 SP6 SPDEF SPI1 SPIB SREBF1 SREBF2 SRF STAT1 STAT2 STAT5A STAT6 TAF1 TAF6 TAL1 TAL2 TBP TBX10 TBX15 TBX20 TBX21 TCF3 TCF4 TCF7 TCF7L1 TCF7L2 TEAD1 TEAD4 TEF TFAP2A TFAP2C TFAP4 TFCP2 TFDP1 TFE3 TFEB THRA THRB TLX2 TP53 TP63 TP73 TRIM28 UBP1 UNCX USF1 USF2 VAX2 VDR VEZF1 VSX1 WT1 XBP1 YY1 YY2 ZBTB11 ZBTB12 ZBTB14 ZBTB17 ZBTB18 ZBTB21 ZBTB25 ZBTB33 ZBTB40 ZBTB42 ZBTB43 ZBTB7A ZBTB7B ZEB1 ZFHX2 ZFP3 ZFP42 ZFP64 ZFP69B ZFX ZFY ZIC1 ZIM3 ZNF114 ZNF12 ZNF134 ZNF135 ZNF14 ZNF140 ZNF141 ZNF148 ZNF181 ZNF184 ZNF2 ZNF202 ZNF205 ZNF207 ZNF208 ZNF214 ZNF22 ZNF224 ZNF235 ZNF239 ZNF25 ZNF250 ZNF256 ZNF257 ZNF26 ZNF263 ZNF267 ZNF28 ZNF281 ZNF283 ZNF316 ZNF329 ZNF333 ZNF345 ZNF35 ZNF354C ZNF358 ZNF362 ZNF366 ZNF384 ZNF391 ZNF398 ZNF416 ZNF423 ZNF425 ZNF426 ZNF436 ZNF442 ZNF45 ZNF454 ZNF470 ZNF480 ZNF490 ZNF503 ZNF507 ZNF518A ZNF528 ZNF530 ZNF532 ZNF536 ZNF546 ZNF548 ZNF549 ZNF555 ZNF557 ZNF562 ZNF564 ZNF571 ZNF578 ZNF580 ZNF582 ZNF584 ZNF611 ZNF614 ZNF620 ZNF624 ZNF646 ZNF653 ZNF654 ZNF674 ZNF675 ZNF678 ZNF682 ZNF692 ZNF697 ZNF71 ZNF713 ZNF765 ZNF766 ZNF770 ZNF773 ZNF791 ZNF792 ZNF816 ZNF837 ZNF99 ZSCAN12 ZSCAN18 ZSCAN2 ZSCAN29

Column: jci-135-190853-s269.xlsx-Fig_1F-Unnamed_2
Genes (142): ADGRE5 ALCAM ANXA1 APP AREG BAG6 BMP2 BMP4 BTLA C3 C4A C5 CCL3 CCL4 CCL5 CD22 CD34 CD40LG CD46 CD48 CD6 CD69 CD80 CD86 CD96 CD99 CDH1 CDH2 CDH5 CLEC2B CLEC2D CNTF CNTN2 COL1A1 CSF1 CSF2 CXCL10 CXCL9 EFNA1 EFNA2 EFNA4 EFNA5 EFNB2 EGF EREG F2 FASLG FCER2 FGF2 FGF7 FGF8 FGF9 FLT3LG FN1 GAS6 GH1 GP1BA GRN GZMA HBEGF HGF HLA-A HLA-B HLA-C HLA-DMA HLA-DMB HLA-DOA HLA-DOB HLA-DPA1 HLA-DPB1 HLA-DQA1 HLA-DQB1 HLA-DRA HLA-DRB1 HLA-DRB5 HLA-E HLA-F ICAM1 ICAM2 IFNG IGF1 IGF2 IL10 IL13 IL15 IL16 IL1A IL1B IL2 IL3 IL34 IL4 IL6 IL7 INHBA ITGB2 JAG1 L1CAM LCK LGALS9 LIF LTA MIF MPZL1 NAMPT NCAM1 NPPC NRG1 OCLN OSM PDGFA PDGFB PDGFC PECAM1 PGF PRL PRSS3 PTPRC PVR SELL SELPLG SEMA4A SEMA4D SEMA7A TGFA TGFB1 TGFB2 TGFB3 THBS1 THY1 TIGIT TNF TNFSF10 TNFSF12 TNFSF13 TNFSF13B TNFSF14 TNFSF4 VEGFA VEGFB VEGFC VSIR

Column: jci-135-190853-s269.xlsx-Fig_1F-Unnamed_3
Genes (105): ALCAM AXL C5AR1 CCR1 CCR3 CCR4 CCR5 CD22 CD244 CD28 CD34 CD36 CD4 CD40 CD44 CD47 CD55 CD6 CD72 CD74 CD8A CD8B CD99 CDH1 CDH2 CDH5 CNTN2 CR2 CSF1R CTLA4 CXCR3 EPHA1 EPHA2 EPHA3 EPHA4 EPHB2 EPHB4 ERBB3 F2R FAS FGFR1 FGFR2 FGFR3 FGFR4 FLT1 FLT3 FLT4 FPR1 GHR ICAM1 ICAM2 IGF1R IGF2R IGSF11 IL13RA1 IL1R2 IL4R INSR ITGAL JAG1 KIR2DL3 KLRB1 KLRC1 KLRC2 KLRG1 KLRK1 L1CAM LILRB1 LTBR MET MPZL1 MRC1 NCAM1 NCR3 NOTCH1 NOTCH2 NOTCH3 NPR2 OCLN PARD3 PDGFRA PDGFRB PECAM1 PILRA PLXNB1 PLXNB2 PLXNC1 PODXL PRLR PTPRC PVR SELL SELP SORT1 SPN TIGIT TNFRSF10A TNFRSF12A TNFRSF13B TNFRSF13C TNFRSF14 TNFRSF17 TNFRSF1A TNFRSF1B TNFRSF4

Column: jci-135-190853-s269.xlsx-Fig_1F-Unnamed_8
Genes (63): ADGRE5 ALCAM APP BTLA CD22 CD34 CD40 CD46 CD48 CD6 CD80 CD86 CD96 CD99 CDH1 CDH5 CHDH CRYGC EGF FASLG FCER2 FLT3 FN1 GP1BA GRN HGF IGF1 IL10 IL16 IL1A IL2 IL4 IL6 ITGB2 L1CAM LCK LIFR LTA MIF MPZ NAMPT NCAM1 NPR2 OCLN OSM PECAM1 PRL PTPRC PVR SELL SELPLG SEMA3F THBS1 THY1 TIGIT TNF TNFRSF4 TNFSF10 TNFSF12 TNFSF13B TNFSF14 VEGFA VSIR

Column: jci-135-190853-s269.xlsx-Fig_S1C-Supplemental_Figure_1C_SCENIC_Analysis_of_CD3-CD4_and_naïve_CD4_clusters
Genes (395): AHDC1 ALX4 ARID3A ARID5B ARNT ATF1 ATF2 ATF3 ATF5 ATF6 ATF7 BACH1 BACH2 BARX2 BATF BATF3 BCL11A BCL6 BCLAF1 BDP1 BPTF BRF1 CBFA2T2 CBFB CEBPA CEBPB CEBPD CEBPE CEBPG CHD1 CHURC1 CLOCK CNOT6 CREB3L2 CREM CUX1 CUX2 DBP DDIT3 DLX1 DLX2 DLX4 DMRTA2 E2F1 E2F2 E2F3 E2F8 EBF4 EGR2 EHF ELF1 ELF3 ELF4 ELK1 ELK3 ELK4 EOMES EP300 EPAS1 ERF ERG ESR1 ESR2 ESRRA ETS1 ETS2 ETV1 ETV2 ETV3 ETV5 ETV6 ETV7 FLI1 FOS FOSB FOSL1 FOSL2 FOXB1 FOXC1 FOXJ3 FOXM1 FOXN2 FOXO1 FOXO6 FOXP1 FOXP3 GABPA GABPB1 GATA2 GATA3 GATA6 GATAD1 GFI1 GFI1B GLI1 GLIS2 GTF2I GTF2IRD1 HDX HES1 HES6 HES7 HEY1 HEY2 HIC1 HIC2 HLTF HMBOX1 HMG20A HMGA1 HOXA1 HOXA10 HOXA3 HOXA4 HOXA7 HOXB2 HOXB4 HOXB5 HOXB7 HSF2 ID2 IKZF1 IKZF2 IKZF3 ILF2 ING4 IRF1 IRF2 IRF4 IRF5 IRF6 IRF7 IRF8 IRF9 JUN JUNB JUND KLF12 KLF13 KLF2 KLF4 KLF6 KLF9 KMT2B LBX2 LEF1 LHX1 LTF LYL1 MAF MAFA MAFB MAFF MAFG MAFK MAX MEIS1 MIXL1 MLX MNX1 MSX2 MXD3 MXD4 MXI1 MYB MYBL1 MZF1 NCOA1 NFATC1 NFATC2 NFATC3 NFE2L1 NFE2L2 NFE2L3 NFIA NFKB1 NFKB2 NFYA NFYB NHLH1 NKX3-1 NKX6-2 NR1D1 NR1I2 NR1I3 NR2C2 NR3C1 NR3C2 NR4A2 NR5A1 OLIG1 PAX6 PAXIP1 PBX1 PKNOX1 POU2F1 POU2F2 POU3F1 POU5F1 POU6F1 POU6F2 PPARA PPARG PRDM1 PROP1 PURA RAD21 RARA RARB RARG REL RELA RELB RFX1 RFX2 RFX3 RFX5 RFX7 RFXANK RFXAP RORA RORB RUNX1 RUNX3 RXRA RXRB SALL2 SETDB1 SIRT6 SIX5 SKI SMAD1 SMAD3 SMAD5 SMAD7 SMARCA5 SOX13 SOX15 SOX18 SOX4 SOX6 SOX7 SOX8 SP1 SP2 SP3 SP4 SPDEF SPI1 SPIB SREBF1 SREBF2 SRF STAT1 STAT2 STAT3 STAT5A STAT6 TAF6 TBX1 TBX10 TBX2 TBX20 TBX21 TBX3 TCF12 TCF3 TCF4 TCF7L1 TCF7L2 TEAD2 TEF TFAP2A TFAP2E TFAP4 TFCP2 TFE3 TFEB THRA THRB TLX2 TP53 TP63 TWIST1 USF1 VDR XBP1 YY1 YY2 ZBTB1 ZBTB11 ZBTB14 ZBTB16 ZBTB18 ZBTB26 ZBTB49 ZBTB6 ZBTB7A ZEB1 ZFHX3 ZFP82 ZFP91 ZFX ZFY ZGPAT ZKSCAN7 ZNF10 ZNF121 ZNF133 ZNF140 ZNF141 ZNF146 ZNF154 ZNF16 ZNF160 ZNF175 ZNF189 ZNF197 ZNF205 ZNF208 ZNF213 ZNF219 ZNF225 ZNF226 ZNF25 ZNF250 ZNF254 ZNF256 ZNF257 ZNF26 ZNF264 ZNF274 ZNF281 ZNF30 ZNF304 ZNF316 ZNF329 ZNF331 ZNF333 ZNF341 ZNF345 ZNF350 ZNF354C ZNF383 ZNF384 ZNF396 ZNF404 ZNF415 ZNF426 ZNF441 ZNF445 ZNF449 ZNF45 ZNF467 ZNF471 ZNF490 ZNF507 ZNF530 ZNF540 ZNF548 ZNF549 ZNF557 ZNF563 ZNF565 ZNF569 ZNF580 ZNF584 ZNF585B ZNF587B ZNF595 ZNF620 ZNF667 ZNF69 ZNF696 ZNF7 ZNF707 ZNF708 ZNF740 ZNF75A ZNF761 ZNF768 ZNF777 ZNF780A ZNF79 ZNF799 ZNF80 ZNF805 ZNF813 ZNF821 ZNF841 ZNF845 ZNF85 ZSCAN30 ZSCAN9 ZXDB

Column: jci-135-190853-s269.xlsx-ADT_Antibodies-Supplemental_methods_Antibodies_Used
Genes (35): CCR7 CD14 CD19 CD22 CD226 CD244 CD27 CD274 CD28 CD38 CD4 CD40 CD52 CD69 CD70 CD80 CD86 CD8A CR2 CXCR4 CXCR5 ENTPD1 ICOS IL7R ITGAE ITGB2 KLRG1 KLRK1 LAMP1 NCR1 NT5E PDCD1 SELL TIGIT TNFRSF9

Column: jci-135-190853-s269.xlsx-ADT_Antibodies-Unnamed_1
Genes (21): CCR7 CD22 CD244 CD274 CD40 CD69 CD70 CXCR4 ENTPD1 ICOS IL2RA IL7R ITGAE ITGAL ITGAM ITGB2 LAMP1 NT5E PDCD1 SELL TNFRSF9
